Paper: PMC9682410 (part 2 of 3)
Gene lists read by software from the paper's tables and supplementary files (Rummagene). Names were converted to human gene symbols, whatever the organism studied; row order is not kept.

Column: Table_1.XLSX-Sheet1-Unnamed_4
Caption: variation, from 85 genes in the royal-blue module to 1954 in the green module (**Supplementary Table S1**)  Click here for additional data file
Genes (703): PLCXD1, PTMS, POGLUT3, ZFPL1, PCMTD1, MSH2, AP5Z1, EOGT, RBM42, ZNF212, RERE, ELMOD2, FLRT1, ZDHHC12, BCAR1, NDRG2, LRP3, FBRSL1, CAVIN3, HERC4, ZNF181, PNKD, TUBGCP6, ATXN2L, ETAA1, CHCHD6, GMEB2, SCRIB, SYDE1, TRAF4, IPO11, TMEM167A, PEAR1, LRFN1, PBDC1, FNDC10, MTARC2, CEBPD, FLYWCH1, LRRC8A, SEPTIN10, ZNF205, CDC42, POLR1C, MPZL3, EME1, CYGB, RNASEL, RALGDS, ARID3A, NELFB, MRPS26, U2SURP, ZNF18, MXD4, GNL1, ADAMTS15, CAP2, CAMTA2, PCNX3, KLHL36, DNAAF4, REXO1, BBS7, ZNF584, ARPC1B, MCRS1, TFEB, LRBA, GPAT3, ZNF74, TONSL, EGR1, CHPF2, APLN, SOX17, ARHGEF15, SCARF2, CUL9, EEFSEC, TRIM24, CDK20, NEURL4, ASCC3, LRFN3, MAP3K11, REM1, METAP2, SIRAL2, SLC39A8, ZDHHC18, UBE2T, CLDN5, S100A14, ALDH9A1, GFOD2, KTN1, PIEZO1, FTL, ZNF358, ATP6AP1, F8, ZNF276, SH3RF3, SCAF1, ERC1, PIGK, SLC39A13, SERTAD1, NECTIN2, SDK1, AGAP3, ZNF316, CHERP, ZNF575, IPO4, IPO7, TMEM109, CHST7, VRK2, SCARF1, ASB6, EPHB4, GTPBP3, ZNF653, ISY1, VPS18, CCNH, ZNF197, PPRC1, CGNL1, INTS8, WDR6, FIZ1, ACTB, SIPA1, TRMT2A, DDX56, DHX38, LRCH1, B3GALT4, CRLS1, STIM1, ERGIC1, HEPH, VARS2, KCTD9, NOP2, PPP6R1, ACADL, CIC, DNPH1, TSPAN4, TPD52, EHMT2, MRI1, TMEM127, CENPB, GLTPD2, MSH3, SEPTIN5, ZNF777, NRM, ZNF703, DCAF15, GNB1L, CNOT3, DMRT2, MPG, SMIM15, FGFRL1, DTX2, NPDC1, ICAM1, TYSND1, NFKBID, TARBP1, SBNO2, ARMC8, SYBU, TTYH3, FOS, CCDC15, EME2, SMC2, MAP1S, WRNIP1, BRMS1, GTF2H2, CBX6, IER2, MAP2K3, SNRNP70, MBD5, RASGEF1A, AP3M1, IRF2BPL, DGCR2, ITGA7, SCLT1, MTHFD2, NUMBL, SOX13, PLA2G4B, NUP37, MPHOSPH9, NOTCH1, PPP1R10, COXFA4L2, HSF1, NDOR1, ZC3H12A, ZBTB7A, BTC, CRTC2, SLC18A2, CHEK2, CEP70, TUBGCP3, ROBO4, SH3BP5, SCRN3, GAK, ARRDC1, DARS1, SRM, QTMAN, NINJ1, KIF23, NCAPH2, THSD1, SLC24A5, HAUS3, MIS12, RNPEP, ZBTB7B, DYRK1B, DMWD, ADH5, PRKD2, SF1, FXR1, GYG1, ST6GALNAC4, AASS, ZNF576, MTUS1, SASS6, ERAP2, TP53I13, PTPN12, LMF1, IER3IP1, PLBD2, AP5B1, SREBF1, GIT1, NFKBIE, TRIM3, DNAJC15, WSCD1, ANAPC2, MIDN, REPIN1, ATP2C1, SYT4, KIFAP3, WRAP73, ADGRL4, DYNLT3, UNKL, ID1, PLA2G4A, NGFR, COMMD8, BCAM, GPSM1, NUBPL, ZHX1, TNIP2, AVPR2, CEP112, PTPN23, KLC2, BUB1B, ARHGAP18, CBY1, ZXDC, TTC28, ZC3H3, RFTN2, HADHA, TPRN, GNAI3, STARD3, ZNF408, FUBP1, DENND3, IFFO2, PRICKLE3, UBE2E2, ODF2L, MYBL2, DAAM1, CAPZA2, SSBP4, RREB1, PALD1, NOCT, HSD17B4, ARG2, TPGS1, HMGXB3, EXOC1, OSBP, IGFBP4, EXO5, SLC66A1, CENPF, AFDN, DAPK3, COG5, CEP43, TMLHE, FMO4, INTS7, FAM193A, PXN, EGLN2, FRMD8, CALU, IL17RA, LRPAP1, TMEM117, IFI27L2, ENPP2, SHB, MAP7D1, MEX3D, PRMT3, LARGE1, CACNA1D, MYO1B, WASHC1, CLN8, PHYKPL, C2CD2L, BCL3, LPAR6, EGFL7, MARK4, WWP1, CORO7, FNBP1, LTBR, ARV1, RERG, MED22, PKN1, MECOM, SLC61A1, TAF1C, ESAM, BRF2, HIP1R, NAB2, ERF, UAP1L1, ITGA2B, SIRT7, AXIN1, RHBDF1, ZNF628, BAHCC1, DPM3, RCE1, TUSC1, EPS8L2, SLC75A1, PSMG4, PAQR4, ZMIZ2, TENM3, ENO3, MET, ZFP36, ABHD16A, ITPKC, BRD1, ANO8, RNF126, CABLES2, FANCM, FAM43A, FUS, CYB5R3, ACOT13, DDIT3, CLP1, TSSK2, HM13, RBM14, MYO1C, INKA1, CRAMP1, TRAPPC14, SF3A2, NXPE4, SOX18, IER5L, BANP, DEDD2, TBC1D17, ACP6, BICRA, VPS35, UBE2V2, PGAP6, PHRF1, TPCN2, PITPNM2, CLDND1, CSRNP1, SRSF2, CLASRP, SPPL2B, ADGRL2, SLC41A3, SH3BP2, FAM110D, PTGR2, ARMCX3, ANGPTL4, SPAG1, MED15, EDC4, KMT2B, ZNF746, CCDC97, CAPN15, PRR3, CASKIN2, HCFC1R1, SLC35B2, DOCK6, NTN3, EPHA2, PLXND1, NUDT13, PGS1, EIF4G3, SUGP2, RABEP2, PPP1R26, DCP1B, RBM15B, PPAN, CCDC188, PDXK, UPF2, GGACT, SPDYA, CNDP2, RELA, PPP1R3B, RNF135, CENPI, ISYNA1, LRRC24, HGS, ADCK5, SLC38A7, POLR1G, ARMC7, NOSIP, ULK1, CRACR2B, RIOX1, VPS9D1, CAMSAP1, LRIG1, BRAT1, TBC1D19, LIN9, EXOC4, PLAGL1, ARHGEF10L, SETD1B, VPS41, CTU1, SEPTIN7, BTBD9, TSLIG3C, HACL2, HIC1, SCO2, TRMT13, UPK3B, U2AF2, MAPK12, ZNF598, REXO4, TRABD, GLIS2, FOSL2, MTERF1, TRAM2, ICE1, PER2, TM6SF1, SIX5, NIBAN2, SHARPIN, RUNDC1, RNF31, CEP290, HID1, ACKR4, CDC27, DUSP10, SSH1, PLS3, TPRA1, BCL9L, SYMPK, LRCH4, FOCAD, JAG2, RAVER1, AMIGO3, CD82, ACTN4, CPSF2, SH2D3C, PALLD, CTNNAL1, CUX1, PASK, MGRN1, PHC1, NUDT7, PPL, PNKP, DLL1, FJX1, AKAP7, CCDC106, STRN4, AMPD2, FBRS, LIMK1, PIGZ, AIG1, LIN7B, POLR2A, SLC52A2, VNN1, CNTN1, ZNF574, JUNB, ZSWIM4, NEK1, ITGA5, CCDC137, GUF1, SYVN1, URB1, DDX49, FOSB, BCL6B, IFTAP, LRRCC1, GRAMD1A, CARS1, PIGT, PDGFRB, DHX34, TTC27, NAA80, UQCC3, PTGDR, GPHN, LZTS2, CACTIN, YIPF4, DUSP7, IFFO1, NOL6, POLI, SRF, SLC38A9, USP36, GSE1, SKIC3, GJA4, DGAT1, CDC42EP1, MRM1, OARD1, PKMYT1, ZSCAN25, PLEKHA4, CDS2, ZNF513, MEF2B, DVL3, CHURC1, FTH1, MARCKSL1, PPP1R13B, FBXL5, NSMCE4A, PITPNM1, PCIF1, LARP7, KIF26A, ARL1, COPB2, STEAP4, NXF1, ELL, SLC2A4RG, TRMT44, TLE3, GATA2, FANCL, CROCC, CCDC12, PPP1R16A, E4F1, LRRC61, DOT1L, OSBPL7, ZNF142, ZDHHC8, ZNF319, ALDH3B1, RPLP2, CKAP5, BCL7C, NOP14, VEGFB, BMP6, VSIG10L, CKAP2, RHBDF2, RAB11B, TMEM204, CRLF3, HMMR, THAP7, IER3, ZNF629, NCOR2, PLXNA2, LYL1, TLE5, XPO1, ARMH3, DUSP1, PKDCC, ABCC10, FADD, SMAD7, NME3, SNAPC4, VAMP1, USP40, SLC49A3, PLXNB3, DNAAF5, ZNF580, KYAT1, KDM6B, DRC8, SMCO4, PELP1, FTO, TRAF2, SPHK1, MTMR6, MAN1B1, FAM161A, HAUS6, CASZ1, SKA2, LRRN4CL, PHF23, PIDD1, SNX8, SPSB3, SPECC1L, RPL28, NRAS, EVL, ANKRD13B, TBL3, PPM1F, CSDE1, PHF1, IGHMBP2, LARS1, PHLDB1

Column: Table_1.XLSX-Sheet1-Unnamed_5
Caption: variation, from 85 genes in the royal-blue module to 1954 in the green module (**Supplementary Table S1**)  Click here for additional data file
Genes (114): SYNPO, LTBP1, MTSS2, TPM2, TGM2, SV2A, PDLIM3, RASL12, TMEM51, NR2F2, MYO1D, RILPL2, GRIP2, TNC, GJA5, EDN1, EGFL8, TP53I11, KCNMB1, AGTPBP1, PRKRA, NDRG4, COL28A1, SPARCL1, CPE, KANK1, SYNPO2, PTMA, COL4A6, SYT11, HPCAL1, ECRG4, LMOD1, SH3BGR, DES, DBNDD2, IRAG1, SPEG, FLNA, AJUBA, DSTN, EDNRA, AFAP1L2, FOXS1, CNN1, CHMP4C, SMARCD3, SLC38A4, LRRC10B, TPM1, PPP1R12C, FRY, ADGRL1, SLMAP, KLHDC8B, ITGA3, CCDC107, EFHD1, TGFB3, FLNC, WNK2, SULF2, SDC3, FBXO32, MEST, DACT3, MYOM1, SMTN, ADGRL3, MYLK, NXN, LINGO1, COL4A5, DAAM2, CALHM5, MYL9, ATP2C2, SERTAD4, MYH11, CACNA1C, TCAP, PDLIM1, CACNA1H, FOXP4, DTNA, DKK3, NTRK3, AQP1, FEZ1, ITPR1, STX1A, BGN, GGT5, HEY2, KCNE4, RERGL, NPNT, ACTA2, NHS, SCD5, ATP1A2, SYT2, FBLIM1, PLN, GJC3, RAMP1, PDZRN3, HMCN2, PPP1R14A, CSRP1, FZD3, ACTG2, NEXN, TAGLN

Column: Table_1.XLSX-Sheet1-Unnamed_6
Caption: variation, from 85 genes in the royal-blue module to 1954 in the green module (**Supplementary Table S1**)  Click here for additional data file
Genes (155): PDRG1, RPS27, BCHE, EIF3E, MAFG, PFDN5, VSIG8, RABGEF1, LXN, CEP104, WEE1, PCGF1, GTSE1, LTA4H, SEPTIN9, RPL21, PPIC, EEF1B2, HSPA6, ARHGEF9, TCEA3, VWCE, SSBP2, DPT, B3GLCT, CD151, SMAP2, NAP1L1, HNRNPA1, NONO, ASGR1, PFAS, H3-3A, DNAJC5, PLIN2, SUMO2, ADAP1, ZNF354B, HK2, FLVCR2, FAP, HK1, PPFIA1, KIAA0513, LMTK2, ABCC5, PRCP, RHOJ, ZSCAN31, WWC3, RPL15, MGP, RPS27A, MASP1, PHF11, PIP5K1B, NIPAL2, RBMX2, ZC4H2, PID1, ASCC1, LDB2, ABCC1, TSTD1, ZNF32, S100A3, DZANK1, RPIA, ZNF277, MAP2K6, GPSM2, EIF3H, PNP, EIF4B, SPTBN2, IGSF10, ADGRA3, TSPAN6, DERL1, AGTR1, EMP2, EIF2S3, LHX8, CNNM4, RPL19, AVPI1, RPL23, SCG5, CCNG1, MXI1, UTP14A, SIRPB1, CSGALNACT1, RPL24, SSR2, EMCN, FUT8, ARHGAP24, PRODH, EIF4A2, TF, IMPACT, WFS1, PABPC1, LARP4B, RPL35A, RPS11, CTBP2, MORF4L1, TMEM131L, RPL22, RPS8, RAMP2, STXBP2, MMP16, MED21, SH2B3, SLC48A1, SERPINE1, TATDN1, CAMK2N1, RPS24, RPL9, LDLRAP1, DDO, ANP32B, TMEM64, SACK1H, DFFB, LRRC17, ZBED8, INPP5B, TMEM164, C1QTNF7, PLEKHM2, ICA1, TBC1D24, THOC7, TMA16, TMEM237, CFDP1, PEDS1, ARMCX1, RBM38, CHODL, ARRDC5, SERPINI1, OGN, AFAP1, CLTRN, RPL14, TAGLN2, SGCE, JAM2, KARS1

Column: Table_1.XLSX-Sheet1-Unnamed_7
Caption: variation, from 85 genes in the royal-blue module to 1954 in the green module (**Supplementary Table S1**)  Click here for additional data file
Genes (66): SVBP, SELENOT, RPL36, GNG11, RPL27A, THRAP3, FAU, RPL37, NPM1, RPS21, RPS2, RPS7, RPSA, RPS19, RPL10, RPS9, RPS6, RPL6, RPL11, RPS29, BEX3, ZNF473, RPS26, ERP29, RPL26, LIMA1, RNF187, CDKN2D, EEF1G, RPL8, PGF, RPL32, EIF4EBP1, TBCK, RPS16, RPL18, RPL10A, POP7, RPL35, RPL5, RPL7, RPL4, PHOSPHO2, RPS23, RPS28, NUDT16, RPL18A, RPLP1, EEF2, VCL, RPL13A, RPL38, ANXA1, MFNG, RPS12, RPLP0, LAPTM4B, RPS10, ATP5MC2, GNG5, RPS5, RPL34, RPS3A, CTNNBIP1, POLR3A, EEF1A1

Column: Table_1.XLSX-Sheet1-Unnamed_8
Caption: variation, from 85 genes in the royal-blue module to 1954 in the green module (**Supplementary Table S1**)  Click here for additional data file
Genes (968): NLGN2, CALCRL, GASK1B, SYNRG, KAT2A, EFS, CPNE9, DENND2A, CRK, CRPPA, ERRFI1, ZDHHC1, SPATA21, PCOLCE, PSMD12, ANAPC7, ERMP1, MTA1, NAA50, TWIST1, CIZ1, MYCBP, FLT1, INPP1, SPTY2D1, OGFR, TXNDC5, CST6, CHST14, AURKC, NOL11, LPL, SERPINE2, PTGES, RTCB, SLC39A9, LAMA3, AZIN1, PTPRCAP, ANKRD13D, CEP250, TMEM98, ACE, ARPIN, PPP1R13L, GADD45G, RPL36AL, USP10, GPR108, CCDC25, ACER3, PTK6, DIP2C, FAABTP, KIF7, CCS, SLX4, RRBP1, TIPRL, FOXN2, PIK3CB, EPB41L5, RABL3, RFC5, RPL22L1, C2CD2, SLC12A4, HSPB6, HERC2, SEL1L3, MYEF2, EIF5, PALM, SOS1, ORAI3, ANO10, NHLRC2, RCAN1, PCDHGC3, NCOA4, SMC1A, MAPK11, TJAP1, PFKL, AP2A2, BCL2, TRIM65, ARFGEF2, BTG3, USP20, PIK3C2B, RNF215, TTC39A, CRTAP, LBH, CDH13, RAVER2, PLEKHG3, NIF3L1, FAM53C, RXRG, RNF19A, HIF1AN, TMEM216, GLB1L, AVL9, RADIL, GIPC1, SLC25A36, HOMER1, RCN3, PPM1B, TFDP2, PLA2G15, MESD, ACTRT3, RASA3, ATG10, SPATA16, CCNJ, RASGRP2, SLC25A30, YWHAG, DAG1, PBX2, IGF2, SLITRK4, PTP4A2, ACADSB, TMEM39A, MINPP1, THAP12, STK38L, XPO5, SOX15, THAP8, MAP3K5, GABRE, RAB24, DCHS2, VMA21, TMEM94, IDH1, MAGED1, RTN3, SGCA, KDELR3, MUS81, CELF1, LRRC3B, COL6A2, TYW5, MTG1, MMP27, ADORA1, PICALM, ST3GAL4, RNF144B, AP1G2, AXIN2, B4GALT4, DENND6B, VAV3, STC1, TRIP6, SH3GLB1, DEPDC7, ARHGEF7, AMPH, VGLL4, CDR2L, CCDC102A, PNPLA8, ATOSA, PCSK5, SAR1A, MBD6, WNK1, OSGIN2, CDH11, CCDC88A, ATN1, SYNDIG1, AFG1L, ORAI1, BAIAP2L1, EBAG9, FBXW8, DDHD2, VEGFC, TMEM200B, ENGASE, TMEM100, RHOQ, RBM28, GALNS, UNC13D, GLT8D1, SIDT2, IARS2, VIPR2, VWA1, SERTAD3, API5, RAB34, MYLK3, TSPO, MARVELD1, CYRIA, TBC1D4, NAGLU, THPO, ITGA1, LMBR1L, PDLIM4, CRYBG1, RCBTB1, ARHGEF5, NRDC, CEP76, AFTPH, MEPCE, MINDY3, PRRX2, ADAM15, LIF, CTC1, GALT, CPEB2, KIAA1614, SRFBP1, ADAMTS2, ABI3, ATP6V0A2, SMTNL2, ROR2, LMCD1, HOXD9, SLC12A9, SERINC1, SMPD2, TIE1, PDLIM2, USP38, HLCS, SAMD14, APPBP2, EPB41, PLCD3, UBQLN1, SNAI2, PLCB1, ADIPOR2, ADAMTS12, ROM1, STARD4, GFRA2, ERGIC3, COPB1, DYNC2I2, LTB, HEXD, TRARG1, FBLN1, SERINC5, RAB11FIP1, GCLC, RAB11A, AHI1, CYP2R1, CLEC14A, FGD6, NAA25, SORCS2, ATP2B1, CNP, SRSF4, OPA1, ASPH, NDN, PDP2, SLITRK2, MEOX1, STRADA, ORMDL3, ZNF622, PEX6, RPP25L, NAA30, CLK2, PGRMC2, TSKU, ABHD14B, ARSA, TFAP4, BIRC2, MEIS3, HECW2, NEMF, SREK1IP1, ANKRD29, THUMPD3, RAB22A, ASPN, XPC, BTF3L4, PRR5, CPSF7, ST6GALNAC6, PIEZO2, HACD2, CDIP1, SERPINF1, MEIS1, TMEM158, CARD9, PUM3, RBP4, STRBP, FAAH, CCSER2, ETF1, SLC22A17, DHX36, PRKAR2A, CD63, ZNF532, CCAR1, CNPY3, FKBP11, LUZP1, PTPRU, CUL3, FAM53B, UBE2K, SLC27A1, RPL36A, PDE4B, TAMALIN, TMEM119, CPNE2, CDCA7L, SEMA3B, VAMP5, CEP164, ADGRF5, MTMR10, GPR63, LRP11, CCN2, BPNT2, HTRA1, RHOT1, LENG8, TRAK1, SCRN1, MDC1, DYNC1LI2, RGS4, NFX1, DHTKD1, CPLANE2, DTNBP1, FAM20B, ACD, DOC2B, PIAS2, P3H3, LENG1, CDC25B, CSK, FGF1, ZNF35, SLA2, KPNA1, DNASE1, PRKAR1B, ERI2, IFT22, CEP131, RWDD4, COPZ1, MAP3K12, BMP2K, MATN2, H2BC15, ALKBH8, GPM6B, ZNF414, SMYD3, PDK1, PROB1, OPTN, EIF3A, NOP53, SF3A1, BCAS1, LDAH, GAREM1, MRTFA, LRRC40, SUCLG2, NAGK, TPX2, CPXM1, SMAGP, HHEX, MPZ, PTGR1, CSNK2A1, MAL, LMAN1, CPZ, SFXN1, PTP4A1, DDOST, ZNF784, LDAF1, RIPOR1, PPM1A, PPP1R15A, ALDH1A1, TIMP2, SLC4A3, MINDY2, LMF2, DARS2, SELENON, CITED1, CCDC120, PTPN21, ERCC4, VWA8, ZYX, XRCC1, CD276, PPP2R2C, KHNYN, DAP, BDKRB2, PLSCR3, SGPL1, DDX21, ENG, GLTP, FAM20C, PLEKHJ1, QRSL1, TACC1, MUTYH, CNPY2, FGD5, RPS15, AMIGO2, WHAMM, RANBP9, EBF4, NT5DC2, HECTD2, SOCS2, TRIM28, TAL1, UBE2I, MTO1, RAPGEF2, TGFB1I1, LRRC45, XYLT2, B3GNT8, LPCAT4, MLF1, RSRC1, KLHL21, ECSCR, ENPP5, TBKBP1, LGALS1, PLK2, FBXO47, TDRD10, STAU2, SLC4A2, SORD, SFXN3, KIF5B, CLN3, SMAD6, TNPO1, DPP7, C1QTNF1, LEP, RASL11A, ACOT7, PRKDC, SLC16A2, PLOD1, LLGL1, DNTTIP1, AAGAB, CNOT12, TOPBP1, ZNRF2, GNB3, SPIDR, NCKAP5L, LAMB2, TM9SF1, CHPF, CLEC11A, CDK3, DTX3, NR4A2, TRAPPC8, LIMS1, MYOC, PRR14, TMC4, ITGB7, ALDH6A1, CSRP2, RTKN, IGFBP6, HSBP1, SEMA3F, GPANK1, MMRN2, ELL2, WDR26, IDE, PTPN18, EPPK1, SDK2, PHETA2, NSUN4, ACAA2, ICMT, CDC42EP2, FBXL12, COG3, ZNF500, FKBP7, NELFA, MADD, MDP1, RAD52, PTGDS, NT5M, PPM1M, CTDSP1, DDR1, NEIL1, CDK2, SH3BGRL3, CAND1, PCGF2, LRRC75A, PI4KB, TADA3, THRA, CHRD, SART3, PLP2, ZZEF1, DOCK11, PDGFRL, BORCS6, CRABP2, ZFYVE19, SDF2, PHF21A, VKORC1, SLC30A9, TMEM138, DUSP3, MAPK8IP3, PPP1R2, ANKS3, GCLM, CLOCK, SCN1B, TNRC18, SLC30A6, DHX16, SHFL, THRB, GNAT1, CCDC91, UBA5, VCP, SLC43A3, PAPOLA, KLHL17, CDH23, PRRG2, CXXC1, MAP3K6, LIN7A, MICAL1, GPR137B, NCK1, VAV2, CPOX, CLPX, AHDC1, PIGG, ENAH, UBR3, EMX2, GAS6, PHF19, SELENOM, SFI1, MAPK7, CSNK1A1, CENATAC, LRWD1, SLC35G2, STAM, RASEF, PGAP3, ABR, OAZ2, S1PR2, SPON2, UBA2, TCEA1, CDC37L1, BLTP3A, RAI2, EEIG1, TSEN34, CCM2L, FYB2, FBXW7, EMILIN1, FHL2, SLAIN2, MKS1, PLEKHA1, ZNF470, MAMSTR, SNX10, WDR13, TBC1D10A, OLFML2B, ANXA5, CHST1, CASD1, LAYN, HSF2BP, SMIM24, HMBOX1, TSPOAP1, RAB33B, SWSAP1, PPM1L, GGT1, HEATR5B, TLK1, OBSL1, METTL16, ABHD3, TRAPPC13, NOL3, SLC2A3, COL6A1, HSF4, ITGBL1, POLD1, SGF29, RANBP6, CCDC142, STXBP5, ATM, LIMS2, CHP2, CYLD, TWF1, PTGIS, RRAGC, NMD3, TEX2, UVRAG, SLC36A1, LHFPL6, SEMA6C, PLEKHA7, ATP11B, CFAP410, SMNDC1, SIK2, NGRN, TCEA2, NUDT12, RAB11FIP3, TBC1D16, PRDX4, SLC26A11, KPNA6, MAPKAPK5, ATP6V1A, IKBKE, UBE2O, B9D2, TENM4, DDAH2, HDAC7, ST3GAL3, TTYH2, TRAPPC10, MFAP2, BRD3, MVB12A, PLA2R1, AGFG1, KDSR, SCP2, HOXC11, SIAH2, RAI14, LARP4, RPL13, RTN4, GLI1, GJA1, NTN1, CXCL14, MANSC1, ULK3, NAMPT, STK36, STAU1, GLT8D2, PACSIN3, WDR97, TAX1BP3, GNL3L, QSOX1, LEMD2, TMEM45A, BMP1, EDNRB, SPON1, CLIP2, SFRP2, MON2, SBNO1, PRPF40A, AGL, TUBG2, LGR4, MRO, ABCE1, IL34, HDAC3, GABBR1, GPRC5A, SLC25A34, HOXA4, WDR81, ATXN1L, PGGT1B, MARK1, RFX1, AKIRIN1, EIF3F, CAMK2D, CREB3L1, SLC26A6, ITGB4, TNFSF12, TNFRSF1A, PCBP4, RAB3IL1, IARS1, ACSS3, POFUT2, APC, SMO, PIK3R2, TANC1, EFNA1, RHOBTB1, MACO1, IL11RA, MYBPH, KAZALD1, PLIN4, ANGPTL2, ZDHHC16, BZW1, PRSS53, FBXL6, RPS6KB1, NOTCH3, RGS19, SEMA3G, RNASEH2A, CNTFR, HEBP1, CARD10, SH3BGRL, FBXO28, STX17, RIC8A, STARD5, SHANK3, FUCA1, SAT1, STRA8, LSP1, PARP8, AMFR, IGDCC4, PCDH7, FBLN2, ZMPSTE24, GDPD5, STK17A, FLT3LG, PWWP2A, TMC8, DDHD1, LTBP3, GPC4, CCNYL1, NPY1R, MTA3, TSPAN13, MRPS35, OLFML3, NICN1, JAZF1, PPARA, YBX3, ESF1, TMED3, FRK, UCKL1, ACAP3, DDX39A, XKR8, DOK4, LMAN2, NENF, CHP1, ID3, LHCGR, FBXO44, PCDH9, MAPK1, ADCY4, WDR91, NT5C3B, VLDLR, ENPP4, ELN, COL3A1, CC2D1A, MMP2, PKN3, GPR173, ARAP3, MARCHF9, PPP2R1B, FAT1, TRIM47, UBE2J1, ITM2C, GOSR1, RANBP3, ZNF106, IFT140, SCARA5, SF3B4, IRF3, COL1A1, ZNF133, GAS1, PHF24, EFEMP2, EPHB3, MAST2, LIG1, ZDHHC14, INPPL1, P4HA2, CPEB4, RHBDL1, MTMR9, SEC22B, AEBP1, APBA3, PANK3, ATG101, RDH14, LIPE, PLCG2, PRPF40B, GSK3B, BMP4, CCDC9, SUCLA2, PPT2, LSM5, SORBS3, ST6GALNAC2, CCND3, SYCP3, PHLDA2, ZBTB48, ADAM9, LIMD2, BTBD1, FIGN, RIN3, PRPS2, CARD19, NDST2, CTDNEP1, PIH1D1, FAM117A, LCAT, PSMD10, INTS2, PLXNB2, SBK1, EEPD1, ADAMTS4, NUFIP2, PANX1, LOXL3, GOLGA2, MAGEL2, CXADR, ECPAS, SORBS1, NADK2, PRR12, BLTP2, TARS1, RAB3D, NMT2, ZCCHC3, JMJD4, SIKE1, TMEM192, WBP1, AREL1, SLC16A1, FKBP10, PDE9A, CYTH2, HOMER3, DACT1, SEMA4C, NMT1, AK3, TUBA4A, ABHD17B, DIS3L2, PPP2R3A, PEX10, CKAP4, XYLT1, DNAJC3, CENPT, CERS1

Column: Table_1.XLSX-Sheet1-Unnamed_9
Caption: variation, from 85 genes in the royal-blue module to 1954 in the green module (**Supplementary Table S1**)  Click here for additional data file
Genes (226): LRRN2, UBAP2L, SLC38A6, OTOP1, CBFA2T3, RUSC2, MAP3K7, GPR161, USHBP1, XPO4, THAP3, RASIP1, SHLD2, SPART, EHD3, XPOT, ARHGEF1, CANT1, TMEM41B, CA5B, TNS2, WDR12, EBI3, RDH5, CCDC28B, CALM3, AASDH, TEX35, NOL10, ZMYND11, MAPK6, BRCA2, LUC7L, ACVRL1, ARHGEF25, ALG10, BCL9, TNFRSF25, GTPBP10, THAP11, PLD2, MPND, AP4M1, SLC60A1, MPPE1, ACSL4, ADAMTS10, FBXL7, TBK1, MTMR9, CLIP3, CDRT4, YIPF5, NSMCE2, HDAC6, SLC26A7, TRIL, PPP2R5D, KIAA1671, CCDC22, TULP2, BLM, PSME4, PRAF2, ITGB3BP, GDI1, PLVAP, MALL, TCF7L1, HOPX, MAPK8, HAUS1, NOTCH4, RHOF, EPHB2, ZNF774, SMPD1, OSTM1, NFATC4, CIBAR1, ACBD4, RBM34, SYNGAP1, HDAC5, FBXL19, PIGU, RPUSD3, PLEKHG5, RHOC, CORO1B, HES1, LAMA5, NTHL1, ZBTB12, PMS2, PLXNA3, SRSF3, GPAT4, KLHL2, DHX29, RMP64, FAM193B, AMT, ADAM19, CACNB1, GDPD3, YAF2, KATNBL1, ZNF692, BAG4, RALY, SNX16, PPP1R36, HOXD3, CCDC71, TBXA2R, SUPV3L1, CFAP126, ITFG2, CAPZA1, FXYD6, PTGDR2, KIAA0586, PHF20L1, SLC44A2, CALR, KIFC2, RAP2C, SALL2, TMEM17, RBM25, SLC35A3, KCTD17, MOGS, VPS26A, ARMCX2, HYAL2, PDE8A, AKR1B1, RFXANK, STX10, DCHS1, ACBD5, RNMT, ARHGAP44, LRP5, SLC17A5, HMGN4, UBE2B, PLK4, GPR160, LMO2, GAPVD1, TRIP4, EXOC3L1, PAFAH1B3, INTS3, UTP15, IMPDH1, DLG4, NR2C1, PORCN, EPB41L1, MCM8, TEAD2, PLCD1, NLRX1, CCDC17, KCTD11, TCN2, CCDC88C, TGFB1, HOXD4, HOXC6, FMNL3, ACTR10, SLF1, GTF2F2, B4GALT3, RABL2B, RARG, GRSF1, FLAD1, TRMT6, LNPK, SPACA6, RPP30, TRAPPC6B, CYB5R4, RBM4, GGCX, ATR, NHERF2, USP15, MAGED4B, KANK3, GNAT2, CARNS1, XBP1, SGSM2, TSNAX, LGI4, ABHD8, MOB3C, ADRA2B, GIN1, SYT7, THTPA, CHST12, NME4, AGPAT1, CDK7, MAP4K2, USP16, NOS3, ANKRD10, POLD4, ABCD3, UBQLN4, TMEM267, MEN1, SLC16A11, MINK1, PPAT, NMRK1, HSD17B1

Column: Table_1.XLSX-Sheet1-Unnamed_10
Caption: variation, from 85 genes in the royal-blue module to 1954 in the green module (**Supplementary Table S1**)  Click here for additional data file
Genes (235): SLC68A1, ALMS1, ZNF644, ZMYND19, EVA1B, NCAPG, SLC25A22, FAM234A, ATP5MJ, BCLAF3, RACGAP1, FBXW5, CEP170B, WTIP, PALB2, METRNL, TRMT1L, FAAP20, RNH1, POR, SLC25A29, IRAK4, ARL8A, DR1, MRPL57, RESF1, MLLT1, POMGNT2, KLHDC1, SCAND1, PFN1, PPWD1, FMR1, OVCA2, EPN1, NAA38, ARMC6, SELENOO, HEXIM2, HSPBAP1, SMARCAD1, ATP13A2, RAI1, GPR155, CASP8, FMO5, OGA, L3MBTL3, PGLS, DNLZ, CLTB, MAGT1, THAP4, WDR44, SURF6, RGMA, NDUFB10, N4BP2L1, SERF2, CHCHD10, SLC1A5, MT-ATP8, DOHH, ALG12, AKAP13, TAOK3, NAPEPLD, TSEN54, NEURL1B, ALG3, FAM219A, RABAC1, NUDT16L1, TLR3, CRKL, UBE2S, RNF149, FPGT, SLC25A24, NME2, KLHL27, TIGD5, RUFY3, PUS10, GNPTAB, POMC, UBALD2, DGCR6L, DRAP1, TSC22D4, LIMK2, ZNF182, NXT1, ACOT8, GATD1, CTF1, RFX7, ZFYVE21, RICTOR, IRS2, ZNF787, PPIP5K2, HSPB1, SMC4, GADD45GIP1, VPS13C, INSYN1, BTBD8, SLC35F5, IFT80, POT1, FKBP8, SDHAF1, ZNF268, NT5C, SPATA7, SF3B1, TRIM8, TOMM6, MRPL52, METTL22, NAA10, IL17RC, TRMT61A, LZTS3, PIGX, MIER1, OSBPL11, UBALD1, HPF1, PPP1R35, PRKAA1, FBXL15, YIF1B, NDST1, TSSC4, CWC22, GPC1, TTC14, FAM111B, SNX7, ATP5ME, SPHK2, TSGA10, PNISR, CAB39, FAM114A1, CEP152, SP3, ATG4B, ZNF771, APPL2, PPP1R3F, SH3GLB2, SESN1, NUPR2, BOD1L1, SH3RF1, ABHD17A, YBEY, EPS15, ZNF219, GFUS, HDAC10, ATP8B4, RHBDD3, FCSK, SYPL1, CACFD1, DDA1, CCDC124, G6PC3, TAF1A, ZNF503, HRAS, JMJD8, LRIF1, PI4K2B, ING1, SLC16A5, CABIN1, DECR2, CCDC30, PYCR3, NRARP, MBOAT7, GPR146, DHX40, BRD10, BORCS8, TEX9, RPGRIP1L, PIM3, FAM222B, ZFP64, TMEM258, ZNF624, CDCA4, IDUA, TMEM250, ZFTRAF1, FAM174C, TRIR, ANGEL2, HLX, MOSPD2, HSPBP1, SGO2, GAMT, ZNF10, ORC2, MYPOP, FAM89B, TRAPPC5, DCTPP1, MEF2A, ATP5F1E, CHCHD1, FDX2, TMEM160, GULP1, ASMTL, ALKBH4, CSNK1G2, FARP2, NSL1, UBL3, ELF2, SIRT1, MRPL41, RRAS, RABEP1, BRI3, TBX2, TOLLIP

Column: Table_1.XLSX-Sheet1-Unnamed_11
Caption: variation, from 85 genes in the royal-blue module to 1954 in the green module (**Supplementary Table S1**)  Click here for additional data file
Genes (862): LNX1, IL17B, MARCHF2, KLKB1, MTMR11, SVIL, RBFOX2, RAPGEF1, PDXP, AKT1S1, ACVR1, SUN1, GLCE, SCARB2, ARHGEF3, MRPL28, GNAZ, TOM1L2, S1PR5, VPS4A, TADA2B, NDUFA13, INPP5K, LSM10, THOC1, PLSCR4, RASSF2, TPI1, EFCAB11, TAF5, CCDC167, ANXA4, NAPA, BMP7, PTN, SRRM2, PHAF1, AFF1, ANGPTL1, ATXN7L1, MAOA, ASL, ANKRD27, TECR, OAZ1, PURA, COASY, OGT, TMEM120A, MRPS34, DEPTOR, ADSS1, BMP2, RUBCN, FAT4, TIMM44, ADPGK, NDUFS8, NOP10, MANSC4, CDON, TSPAN18, MRPL16, SEPTIN6, ALDH1L2, PSMC4, MYBBP1A, ERAP1, ZNF22, DMAC2, MPV17L2, CTSD, PRADC1, TIMM13, FARS2, SEPTIN8, DENND2C, IL33, BYSL, KCTD7, HMGB1, CPAMD8, PCDH1, PLCB4, PNLDC1, SCAP, CCDC126, CCT8, MRPS7, RDH13, TMEM47, CALCOCO2, XRCC3, FAM3C, TRAPPC6A, ALPK1, B3GNT6, AGO4, NTMT1, MMAB, PCDHA13, KEAP1, TFE3, BCL2L13, DNAJC18, PSMD3, SNX9, GUK1, CNN2, ALKBH6, UQCRH, TGFBR3, GALNT18, S100A2, FAM13C, CEACAM1, C7, TRIO, ALG8, NDUFB9, TMEM63B, PLOD2, MRPS18A, GSTP1, BBS12, MICOS13, SMS, TMT1A, RTN4R, BAIAP2, LPCAT3, SCARB1, TIMM17A, CFL1, MTIF2, ASCC2, TMEM259, PMM2, NR2F6, HSP90B1, GPATCH2, NIBAN1, PRPF39, SLIT2, ZNF283, REX1BD, CDK18, COX19, ZNRD2, CHSY1, MRPS9, ARRDC4, RP9, TMEM147, CLK4, BTNL9, UGDH, ARPC5L, OMA1, CLBA1, GOLM2, PCDHGA3, CNTLN, NDUFA1, ZBTB47, ZFPM2, ZMYND15, VWA3B, TSFM, STK32C, RMI2, CDK2AP2, COLGALT2, EML1, GALE, TSC22D3, CNN3, CCNI, HOXC4, EMC8, NDUFB1, ZFAND2A, ODC1, BCL6, ZNF570, MRPL43, ATP5MF, EIF2B2, POLR3H, KDM3B, ANKRD39, PSMD4, DGKD, PSMA7, TMEM208, ABCC3, PTPA, MTX1, HDDC2, RILP, GLS, MNMIP1, AHNAK, GLG1, PI4KA, CENPX, MCRIP2, ADRM1, RFLNB, TRPA1, PLEKHM1, LUM, CCSAP, SESN2, CYP2U1, PKD2, MT-ND3, FBXO21, FNDC1, EMC6, SLC25A25, GATM, MAN1A1, SESTD1, SLC38A10, LAMTOR1, DPM2, SINHCAF, DPYSL2, ESPN, ABCB6, FBLN5, TM7SF2, CACNB2, SLC35B1, TFPI2, IMP4, TMEM223, HAS2, LVRN, HMG20B, YKT6, ENO1, ECI1, PTPRK, RBM4B, NEDD4L, MRPL27, CLEC16A, NDUFB7, FBN1, APP, SLCO2B1, ARL2, ISOC2, JOSD2, CLUH, ACCS, CCT5, GPRASP2, MPST, PTCH2, METTL24, TWSG1, TRAPPC9, DNAJC11, SMIM12, GAPDH, OXLD1, LYVE1, MALT1, SLC25A42, FADS3, GAS7, EPHX1, L3HYPDH, EFEMP1, TLE1, KALRN, POLR2E, NDUFA2, PPARD, FOXRED1, SLC7A4, ENPP1, PCNT, TMEM254, PAWR, ATP5F1D, TUBA1B, LGALS12, ARL6IP6, TSHZ2, SPRING1, CCDC77, TMED4, VWA5A, EDF1, TEK, ACAD8, SF3B5, MYCBP2, CFAP418, CNTN4, RNPEPL1, NAPG, HSPA2, NAPRT, TSPAN15, CENPV, KPTN, SNX24, MRPL12, SLC38A2, PFDN6, OAT, F2R, TTC7B, MRM2, CHCHD2, MIF, EEF2KMT, RRS1, PDK3, WDR76, APMAP, OPLAH, SLC25A39, FEM1C, B4GALT6, UBXN11, SPRYD4, TSR3, BLOC1S1, ME2, RECK, SAP25, MED11, FOXP3, MT-ND4L, PLIN1, TPT1, MRPL2, DPP3, MRPL21, FGG, DNAJC6, PPIL4, CLK1, ZDHHC2, CSAD, PLAU, SH3D19, TUBGCP2, GALNT10, CALM2, ZFP62, FOXP1, PROCR, DACT2, NOC4L, CIAPIN1, ZNF175, CYREN, CHD6, SGMS1, AGTRAP, SIRT5, CD302, PGAM5, ROMO1, DOLPP1, TCP11L2, ARVCF, ALKBH3, GORAB, VASH1, PPP2R5B, COL4A1, MALSU1, PYCR1, MRPS25, LETM1, FNBP4, SERINC2, PSMB3, RMC1, TULP4, COX6A1, NDUFS6, HBP1, TMEM255A, SLC16A13, FLRT2, SETBP1, UQCRQ, TCEANC2, BAK1, NDUFS3, MYO19, ANKRD6, GXYLT2, MYO18A, SYNGR1, NR3C2, MRPL40, C1QBP, MAN2A2, DOCK8, TENT5B, RAF1, DOLK, VDAC2, SYNE2, ZDHHC3, CPAP, ENDOG, CRELD2, GET3, JAGN1, MRPL55, DIPK1A, UGGT2, ATP5IF1, HAGHL, TIMM8B, PDGFRA, HDLBP, POP5, POLR3K, MRPL49, CETN3, NBEA, SPICE1, PDK4, SMDT1, SPATA20, PAOX, SPRY4, SNRNP25, ITPK1, ECM2, IRF2, CYP27A1, KRR1, RPS19BP1, GALNT16, ENTPD6, AMIGO1, KLK7, TAF1D, ZBTB40, PSMB4, UBXN1, AMOT, VAMP8, MAP1LC3A, SLC43A2, ATAD3A, DPYSL3, PEX11G, REPS2, PLA2G6, PCNX4, D2HGDH, AMDHD2, HPS3, PDK2, EIF1, CLIC2, IL18, OSMR, CYC1, CIB2, P4HA1, TNFAIP8, NDUFS7, NDFIP2, SFR1, EDEM2, SDC1, MGST2, ID2, ACOX3, FUOM, TXNRD2, MAMDC2, POLR2L, SLC35H1, IDNK, ASAH1, MED10, METTL27, TES, SCN7A, ZNF789, UROD, WNT2, NHP2, NDUFA11, SNX18, MGAT5, REEP5, CISD3, PCDH18, FAH, B4GALNT1, ANAPC15, TUFT1, MSH6, ACP1, IL1R1, NDUFS5, FIBP, HIP1, FGL2, PSD3, EMC9, PHB1, APLF, IFT38, LRP12, CSPP1, QPCTL, ANTXR1, RPS6KA2, COQ4, CREB3L2, BCO2, EMG1, ATP6V1F, FILIP1L, TCTN2, PEX16, PLD1, BICRAL, ARL4A, ATP5MC1, DDT, DZIP1, TBC1D1, LZTFL1, DOCK9, TSPAN11, USP54, ELMO1, SORL1, PCMTD2, NCLN, AP2S1, ABT1, TGFBR2, PAQR8, EFCAB7, HMOX2, MCOLN2, BICDL1, KLF6, TCAF1, NDUFAF3, LRRC20, PSMB6, GINM1, PGAP4, ZNF554, ATPAF2, TSC22D1, ZSWIM6, TSPYL4, MRPS24, PEF1, PMPCA, IFRD2, HGH1, PTGES2, NNAT, EMILIN2, PRKD1, MTUS2, KLHL13, PC, SEC16B, SGK1, VSIR, WDR83, FBXL3, NOS2, ARNT, ANTXR2, ADIPOR1, FTSJ3, ZNHIT1, GAA, TRAPPC1, MANBA, IFT122, IFNGR1, PTPN3, LHPP, ATG14, TRIM2, HCAR1, GOLGA5, MPLKIP, GLRX5, GRB10, ALDH4A1, FEN1, FAM124B, MID1, MOB3A, TC2N, SLC18B1, SLC2A9, DKK2, UAP1, MYLIP, FGF2, PRDX2, SLC38A12, WDR19, HPGD, MEA1, ERO1B, PBX1, MLF2, GAS2L1, ADAMTS5, COL4A2, MFGE8, LONP1, TMX2, PRELID1, USP5, HSD17B13, TRPM3, CCDC152, LAMB1, TRERF1, SIRT3, COLQ, DRC4, WDR83OS, SIGMAR1, EPDR1, ATF1, POLDIP2, ADIRF, NOSTRIN, LRATD2, MLXIPL, ARSB, MASP2, CDC34, ESRRA, PLEKHA2, SLC4A7, ATPSCKMT, P2RX6, MARS1, VEGFD, RBM3, TSEN2, PANX2, KCTD13, COMTD1, CHST2, GET1, MRPL4, ECSIT, EYA3, CD320, CHD4, PDCD5, NUDT2, FZD4, UHRF2, NFIC, HSPG2, METTL1, PEMT, SYNE1, NCKIPSD, S100A9, REEP6, AKT2, MLYCD, SEC61G, NOL4L, UQCR11, GCHFR, MRPS16, FSTL1, CTHRC1, HOXA11, POFUT3, PDE1A, NACC1, SH3GL1, COX4I2, UBTD2, SLC1A4, MFAP5, NHERF4, BLVRB, RELL1, STING1, LHFPL2, CCL25, ATP1B1, SEMA3A, BOK, ZNF462, FUCA2, NAXD, SURF2, SH3KBP1, PELI1, TCTA, CEMIP2, LSM1, SARDH, GJC1, TOMM40, SETD3, TMEM205, GRIN3A, NUDT22, MYCBPAP, PGP, SETMAR, XRCC5, CACHD1, ARRDC3, ADAMTS7, NDUFC2, AKR7A2, THNSL2, EBF2, HMGA1, ABI1, SMIM33, LAMA2, PSMG3, SLC19A3, CTTNBP2, FYCO1, SLC35A1, NACC2, SLC35A4, ABCD1, PLXDC1, DHRS11, PSMB2, GRIN1, MIMS2, TMEM143, KLHL8, ATP6V1E1, TMEM88, NUDT4, CHN1, TLN1, UBE2F, HHIPL1, KMT2E, FURIN, PSMB5, NDUFB8, BLCAP, GBGT1, ABHD15, RAC3, GPATCH4, RUVBL1, TMEM126A, TPCN1, IFNAR1, GLIPR2, ASPA, SDF2L1, RSRP1, SLC20A1, CXXC5, PI16, COPS9, PDCD4, RXRA, GFER, EXT1, ASB3, LSM4, SIAH1, WLS, RAB5IF, TNFRSF21, SLC19A1, MRPL37, CPNE1, SPTBN1, PKP4, CYP4V2, PNN, RNF130, TUFM, PPP1CC, COX4I1, ZNF566, OXSM, CD109, RUNX1T1, ZFP37, DOCK5, NDUFB4, SDHAF2, CCDC82, CLPP, UROC1, PARP4, CD59, LONRF1, CYBRD1, CAST, DUSP4, EHD2, NDE1, NKAPL, HINT2, CCDC112, STMN1, CYB561D2, SLC9A9, ASB1, NAXE, NUDT14, ELF1, LBP, FGL1, STX12, BBLN, TBC1D20, CPLANE1, TTF1, MRRF, EEF1D, CATSPERQ, BCL10, PHKG1, MEIS2, FRMD6, ZNF286A, MRPL17, TEDC1, NSMF, DVL1, TUBA3E, SMARCA1, CCNI2, ZCCHC10, HSD17B11, LMO7, DENND10
